Paper: PMC512282 (part 2 of 2)
Source: Rummagene, which extracts columns of genes from supplementary tables. Genes are given as human symbols even where the study used another organism, and not in the table's order.

Column: 1471-2164-5-50-S4.xls-suppl_table_4-Unnamed_1
Caption: A total of **4**  Additional File 4List of genes identified exclusively in RPE studies  Click here for file
Genes (174): AASDH ABCD2 ACOX2 ADGRF5 ADGRG6 AEBP1 AKR1C2 ALX4 AOC3 AP1S3 ARHGAP18 ARHGAP4 ARHGEF10 BCL6B BGN BMP5 BRAF C1S C2CD5 C7 CA12 CBLN4 CCDC18 CD40 CD82 CDK20 CEACAM19 CFAP61 CHRM3 CLDN2 COL14A1 COL19A1 COL21A1 COL24A1 COL6A1 CXCL12 CYYR1 DCPS DCT DEPDC1B DMGDH DPYS DSC1 EP300 ERAP1 ERAP2 ERCC2 ERMN ESR1 ETS1 EZH2 F5 FBLN5 FCGR2B FDXR FGFR2 FGFR4 FGL2 FILIP1 FMO2 FOXA1 FOXF2 FPGT GBP3 GCH1 GLIPR1 GRK3 GSR GTF3C6 HLA-DRB4 HS3ST2 HTR2A IGL IL10RB ISLR ITGA8 KCNG1 KIF26A KLRC1 LGALS9 LGI1 LRCH1 LTK MAN2A1 MAP3K20 MDFI MECOM MFRP MICA MOB1B MSL3 MTM1 NCAM2 NCK2 NFKBIZ NKG7 NOC3L NR4A2 NUDT6 OMD OTUD4 P2RX6 PALM2AKAP2 PARP4 PAX3 PCDHB7 PDGFC PILRA PIP4K2A PITX2 PKD1L1 PKD1L2 PLA2G2A PNMT POLD1 POLM POLR2K PPP1R3B PRDM5 PRIM1 PRSS50 PTPN1 PTPN14 R3HDM1 RAMP3 RBBP8 RCAN1 RIPOR3 ROBO1 RPRM RRAD RUNX2 SCAND3 SEC14L4 SEPTIN10 SERPINA6 SETBP1 SFMBT1 SGSH SHROOM3 SIGLEC7 SLC18B1 SLC22A8 SLC26A8 SLC6A12 SLC6A3 SLC7A2 SMCO4 SNAP23 SNX1 SOSTDC1 SOX5 SPATA7 STK3 SVEP1 SYTL3 TBC1D3 TK1 TLR1 TOMM34 TRADD TRAM2 TRIM56 TSPAN10 TTI1 UBE2D1 USP35 USP9Y VIT VRK1 ZFPM1 ZNF202 ZNF277 ZNF711

Column: 1471-2164-5-50-S1.xls-suppl_table_1-Unnamed_1
Caption: A total of 48**1**  Additional File 1Retina/RPE genes reported only in a single study List of genes expressed in the retina or RPE reported only in one study  Click here for file
Genes (1395): AARS2 AASS ABAT ABCA12 ABCB1 ABCB4 ABCC12 ABCC2 ABCG2 ABHD12B ACADL ACE2 ACKR5 ACP4 ACRV1 ACSBG1 ACTA1 ACTG2 ACTRT2 ADAM32 ADAMTS12 ADAMTS20 ADAP2 ADCK2 ADCY8 ADGRA1 ADGRB1 ADGRE1 ADGRF1 ADGRG5 ADH1A ADH1C ADH4 ADRA1A ADRB2 AFM AGR3 AGXT AHNAK AKR1C1 AKR1D1 AKR7A3 AKR7L ALDH8A1 ALX3 AMH AMPD1 ANGPTL2 ANKEF1 ANKMY1 ANKRA2 ANKRD2 ANKRD23 ANKRD33 ANO3 ANXA10 AP1AR APAF1 APLN APOA4 APOBEC1 APOBEC3A APOBEC3G APOH APOL3 AQP10 AQP11 AQP9 AR AREG ARG1 ARHGEF6 ARL2 ARL5B ARSL AS3MT ASB10 ASH1L ASXL3 ATAD3B ATOH7 ATP10D ATP12A ATP1A4 ATP1B4 ATP6V0A4 ATP6V1G3 ATP8B3 AURKA AVPR1B AVPR2 B3GALT2 B3GALT4 BAG2 BANF2 BATF BBC3 BCAM BCAS4 BCL2A1 BCL2L10 BCL2L14 BDKRB1 BDKRB2 BDNF BEND3 BEST2 BFSP1 BGLAP BHLHA15 BHLHE23 BHMT2 BICC1 BIK BLNK BMP15 BMP6 BPGM BPHL BPIFA1 BPIFA2 BPIFA3 BPIFB3 BRIP1 BTK C1GALT1C1 C1QTNF6 C20orf96 C22orf23 C4B C4BPB C6 C7orf33 C8B CA1 CA6 CA7 CA8 CABP5 CACNA1G CACNB4 CALCA CALCR CAMK4 CAMP CAPN11 CARD6 CARD9 CASP1 CASP4 CATSPER1 CAVIN3 CBLL1 CBLN1 CCDC125 CCDC197 CCDC62 CCDC68 CCKAR CCKBR CCL11 CCL18 CCL21 CCL4 CCL5 CCN6 CCNB2 CCNC CCNE2 CCNK CCP110 CCR9 CD180 CD19 CD1C CD1D CD1E CD2 CD209 CD226 CD300C CD300E CD300LB CD33 CD3G CD4 CD58 CD5L CD68 CD7 CD70 CD79B CD86 CDA CDAN1 CDC40 CDC42BPG CDC7 CDCA2 CDH10 CDH17 CDH19 CDH26 CDH4 CDH7 CDIN1 CDK15 CDK6 CDKN2B CDSN CDYL CEBPA CELA2A CENPE CENPH CENPM CENPN CEP128 CEP162 CEP170B CEP83 CETP CFAP206 CFD CFP CGAS CHAD CHAF1B CHAT CHEK1 CHGA CHIA CHIC2 CHIT1 CHM CHMP1B CHRFAM7A CHRM5 CHRNA10 CHRNB4 CHRNG CHST11 CHST5 CILP2 CKMT2 CLCN1 CLDN11 CLDN18 CLDN6 CLDN9 CLEC1A CLEC4C CLEC4D CLEC7A CLN8 CLOCK CLTRN CLYBL CMKLR2 CMTM1 CNTN2 CNTN3 CNTN4 CNTN5 CNTNAP5 COL13A1 COL25A1 COMP CORO2A CPA4 CPA6 CPEB3 CPN1 CPO CPS1 CPZ CREB5 CREG2 CRISP3 CRLF1 CROCC CRYGN CSF1 CSMD1 CSN1S1 CSN2 CSNK1G3 CSPG4 CSRP3 CST8 CSTL1 CTLA4 CTNNA3 CTRC CTTNBP2 CXCL1 CXCL2 CXCL8 CXCR5 CYP11B1 CYP19A1 CYP1A2 CYP20A1 CYP24A1 CYP2C8 CYP2S1 CYP4B1 CYP4F12 CYP7A1 CYTIP DAPP1 DBNL DBT DCLRE1B DDI2 DDX10 DDX25 DDX51 DDX53 DECR2 DEFB125 DEFB126 DEFB127 DGAT2 DGCR6 DHRS1 DHRS2 DHRSX DIO1 DISP2 DKK1 DLEC1 DLK1 DLL1 DLX5 DMRT1 DNA2 DNAH1 DNAH11 DNAH3 DNAH5 DNAH8 DNAJC28 DNMT1 DPP4 DRD3 DSC2 DSCAM DSG2 DSG4 DTWD1 DUSP22 DUSP8 DUSP9 DYRK3 EDA EDA2R EDN3 EDNRA EFNA3 EFNA5 EFR3B EHHADH EIF1AY ELAPOR1 ELF1 ELF4 ELL2 ELOVL3 ELSPBP1 EML5 ENC1 ENPEP ENTREP3 EPB41 EPB41L4A EPHA1 EPHA5 EPOR EPPIN EPS8L3 EQTN ERCC3 ERCC8 ERG ERO1A ESPL1 ESR2 ESX1 ETNK1 ETV4 EVI2A EXO1 EYA4 F11 F2RL2 F2RL3 F9 FABP5 FAM167A FAM9C FANCD2 FANCL FARS2 FASLG FAT3 FATE1 FBP1 FBP2 FBXL17 FBXO16 FBXO24 FBXO4 FCER1G FCGR3A FCRL1 FDCSP FEZF2 FGB FGF14 FGF19 FJX1 FKBP14 FKBP6 FKBPL FLT3 FMO1 FOXA3 FOXD2 FOXE1 FOXG1 FOXI1 FOXL1 FOXN4 FPR3 FSTL3 FUT9 FXYD7 FZD10 G0S2 GABRA2 GABRA6 GADD45G GAL3ST2 GALNT5 GALR1 GAPDHS GATA2 GATA6 GATM GBE1 GCA GCM1 GCNT2 GCNT3 GCSAM GFI1 GHRH GIMAP7 GJA4 GJC1 GLI3 GLIPR2 GLYCTK GLYR1 GMDS GNA14 GNB4 GNG7 GNG8 GNPNAT1 GOLGA6A GP1BA GP2 GP9 GPALPP1 GPR146 GPR18 GPR27 GPR34 GPR39 GPR55 GPR83 GPR85 GPR88 GPRC5D GPX6 GRAP GRB7 GREB1 GRID1 GRID2 GRIN2A GRK1 GRM1 GRM3 GRM4 GRM8 GSTA5 GTF2H3 GTPBP8 GUCA2A GUCA2B GYPA GYPE GYS2 GZF1 GZMA GZMM H1-4 H2AC11 H2AC4 H2AC6 H2BC12 H3C1 H4C16 H4C6 HABP2 HAO1 HAP1 HAPSTR1 HAS1 HASPIN HAVCR1 HCN1 HDC HELLS HEY1 HHIP HLA-G HMCN1 HNF1B HNF4A HNMT HOMER2 HOMEZ HOOK3 HOXA1 HOXA10 HOXA3 HOXA4 HOXA5 HOXA6 HOXA9 HOXB6 HOXB7 HOXC10 HOXC6 HOXD13 HOXD9 HPSE HRG HRH1 HS3ST3B1 HS3ST5 HS6ST2 HSCB HSD17B7 HSFX1 HSPA1B HSPA2 HTR1D HUNK HYDIN ICAM1 IER5 IFI27L2 IFIH1 IFIT3 IFNA17 IFNA2 IFNA8 IFNLR1 IGF2BP1 IKZF3 IL11 IL17RD IL18 IL18RAP IL19 IL1RAPL1 IL24 IL3 IL31RA IL36B IL36R IL36RN IL3RA IL4I1 IL5RA IL6R IL7 IL9R IMPA1 IMPA2 INIP INPP4B INS INSL3 INSL6 IPCEF1 IRAK2 IRAK4 IRF4 IRF8 IRS4 IRX1 ISG15 ITGA2B ITGAL ITGB6 ITK ITPRIPL1 IZUMO4 JADE3 JAK1 JAK2 JAK3 KCNA4 KCNA6 KCND2 KCND3 KCNG3 KCNG4 KCNH4 KCNH6 KCNIP4 KCNJ15 KCNJ6 KCNK10 KCNK12 KCNK16 KCNQ1 KCNRG KCNT1 KIAA0753 KIAA0825 KIAA1328 KIAA1586 KIF12 KIF1A KIF25 KIF27 KIF5A KIR3DL1 KISS1 KL KLF1 KLF15 KLF5 KLK1 KLK2 KLK4 KLK7 KLK8 KLRD1 KLRF1 KNG1 KNTC1 KRT13 KRT23 KRT85 KRT86 KRTAP10-3 KRTAP4-4 KRTAP4-8 LAIR1 LAMA5 LAMB3 LAMC2 LAMC3 LARGE2 LARS2 LBP LCK LEPROT LHFPL2 LHX1 LHX6 LIAS LILRB1 LILRB4 LIMS2 LIPC LIPT1 LMCD1 LMLN LMOD3 LNX2 LPAR6 LRAT LRBA LRG1 LRR1 LRRC17 LRRC25 LRRC8D LRRN4 LRRTM1 LRRTM2 LTB LTB4R LTO1 LUC7L3 LUZP1 LUZP2 LY86 LYPD3 MACF1 MADCAM1 MAFK MAGEA10 MAGEA12 MAGEB4 MAGED4 MAGEL2 MAGOH MAML2 MAP10 MAP3K14 MAP3K9 MAP6 MAPK11 MAPKAPK3 MASP1 MATN1 MATN3 MBL2 MBOAT1 MBTD1 MCM7 MCOLN3 MDK MECOM MEIS3 MELK MEMO1 MESP2 METTL27 MFAP5 MGA MGAT5 MGMT MIDEAS MKI67 MLN MLXIPL MMAA MME MMP10 MMP13 MMP25 MMP3 MND1 MNDA MOG MPP1 MRAP MRPL1 MRPL18 MRPL50 MS4A14 MS4A5 MST1 MT-ATP6 MT-ND1 MTAP MTFR2 MTRF1 MTRF1L MUC13 MUC15 MUC5AC MUCL3 MUSK MX2 MYBL2 MYBPC2 MYH2 MYH4 MYL10 MYO18B MYO3B MYOCD MYOZ2 MYOZ3 MYPN N4BP2 NAA80 NAB2 NANOG NBPF14 NCF4 NCOR2 NDC80 NDST3 NDUFA1 NECAB2 NECTIN3 NEK2 NELL1 NEU4 NEUROD6 NEXMIF NFE2 NHLH2 NHS NIPBL NKX2-5 NKX6-2 NLRP1 NLRP8 NMBR NME5 NME6 NME8 NME9 NMI NMRK2 NMU NMUR1 NOD2 NOL4 NOS1 NOS2 NOTCH1 NOTCH4 NOX1 NPAS3 NPC1 NPFFR1 NPHS1 NPM2 NPPA NPR1 NPY5R NR2C2AP NR2E1 NR5A2 NR6A1 NRBF2 NRG3 NSMF NSUN5 NTSR2 NUAK2 NUBP1 NUBPL NUDT11 NUF2 NWD2 NXF3 NXPH1 NYAP2 OASL OBSCN OCA2 ODF1 OIP5 OLFM3 OPALIN OPN4 OR1D5 OR51E2 OR5P3 OR7C1 ORAI2 ORC6 OSCAR OSM OSR1 OXER1 OXT P2RX4 P2RY1 P2RY4 PADI1 PAFAH2 PAH PAK6 PAPOLG PAQR5 PASK PATJ PAX5 PBLD PCDH12 PCDHA12 PCDHA9 PCDHB10 PCDHB14 PCDHB16 PCDHB2 PCDHB5 PCDHGA2 PCLAF PCOLCE2 PDCD10 PDE1C PDE3B PDE4DIP PDGFRL PDHA2 PDK4 PDZK1IP1 PELI2 PENK PEX5L PFN1 PGBD2 PGGT1B PGLYRP2 PGLYRP4 PGM5 PHF20L1 PIDD1 PIGA PIGO PIGR PIK3CG PITX1 PKD1L3 PLA2G1B PLA2G4A PLA2G4D PLAAT2 PLAAT5 PLAC9 PLCB3 PLD1 PLEK2 PLEKHA6 PLG PLIN1 PLK4 PLSCR2 PLXNA2 PLXNA3 PNLIPRP1 PNOC POLE2 POLG2 POLR1F POPDC1 POPDC3 POU2AF1 POU3F1 POU3F4 POU4F3 POU5F1 POU6F2 PPBP PPID PPOX PPP1R14A PPP1R14B PPP1R14C PPP1R3E PPP4R2 PPP4R4 PRAM1 PRDM1 PRDM13 PRDM16 PRDM7 PRDM9 PRELID3A PRG4 PRIMA1 PRKCQ PRKG1 PRLHR PRM1 PRM2 PRMT6 PRODH2 PROK2 PRPS1 PRPS2 PRRC2B PRRG1 PRRX1 PRSS12 PRTFDC1 PRY PSCA PSG2 PSG9 PSMD2 PSME2 PSPH PSTPIP2 PTCH1 PTGIS PTGS2 PTHLH PTPN7 PTPRC PURG PWWP3A PYCR1 RAB26 RAB30 RAB9B RAD51C RAD51D RAD9A RALGAPA1 RASGRP3 RASGRP4 RASL10B RASSF9 RBBP5 RBBP6 RBFOX2 RBM24 RBMS3 RCAN3 RCL1 RDH16 REL REN RETNLB RFPL1 RFPL3 RFX4 RGS13 RGS17 RGS6 RHBDL2 RHOD RHOF RHOG RHOH RIGI RIMS1 RIPOR2 RIT2 RLN2 RNASE6 RNASEL RNF103 RNF122 RNF144B RNF148 RNF34 RNF39 ROS1 RPIA RPL10L RPP25L RPP40 RRAGA RRAS RRM2 RSPH1 RSPH6A RSPO3 RSU1 RTL3 RUNDC3B RUNX1 RUNX3 RWDD2A RWDD3 RXFP2 S100Z SALL1 SAMD10 SCARF1 SCEL SCGN SCN5A SCNN1B SCTR SCUBE1 SDK2 SDSL SEC24D SECTM1 SEL1L2 SELE SEMA3B SEMA4G SEMA7A SEPTIN1 SERAC1 SERINC2 SERPINA10 SERPINA11 SFMBT2 SFTPA1 SGCA SGK3 SHCBP1 SHROOM1 SIM2 SIRPB1 SIX2 SKIC8 SLC10A2 SLC12A8 SLC14A1 SLC17A1 SLC17A4 SLC17A9 SLC22A17 SLC26A3 SLC27A6 SLC28A1 SLC28A3 SLC2A13 SLC2A2 SLC2A6 SLC30A4 SLC30A5 SLC30A6 SLC34A1 SLC34A2 SLC35A3 SLC35F2 SLC36A4 SLC37A2 SLC39A11 SLC4A11 SLC4A8 SLC5A5 SLC5A7 SLC60A2 SLC6A11 SLC6A16 SLC6A4 SLC7A3 SLC7A4 SLC7A9 SLC8A1 SLC9A7 SLCO5A1 SLIT1 SLN SLPI SMAD3 SMARCAL1 SMC2 SMPD3 SMPDL3A SMR3B SMYD1 SNCAIP SNTG1 SNURF SOAT1 SOCS2 SOFU1 SORCS1 SORCS3 SOS2 SOX21 SOX6 SPACA1 SPAG11B SPAST SPATA22 SPDEF SPEF1 SPEG SPHK1 SPINK5 SPON2 SPRR2A SPRY4 SPTLC3 SRGAP1 SSTR3 ST14 ST6GALNAC1 ST8SIA1 ST8SIA2 ST8SIA3 STAM STAP2 STATH STK31 STK36 STX18 STX7 STX8 STXBP4 STYX SULT1A2 SULT1A3 SUMF2 SYCP1 SYCP3 SYT14 SYT15 SYT3 SYT7 SYTL1 SYTL4 TACR1 TACR2 TAF1A TAF1L TAF5 TAF8 TAFA2 TAS2R1 TAS2R20 TAS2R38 TAS2R41 TASP1 TAT TBC1D8 TBPL1 TBR1 TBX20 TBX5 TBX6 TCF15 TCIM TDO2 TDRD1 TEC TEDC1 TEKT2 TET1 TFAP2D TFF3 TFR2 TGFB1I1 TGM4 TH THBS2 THBS3 TIGAR TIGD4 TIMM23 TINAG TINAGL1 TLL2 TM4SF4 TMC2 TMC3 TMEFF1 TMEM121B TMEM187 TMEM60 TMPRSS11D TNFAIP8 TNFRSF10A TNFRSF10D TNFRSF11A TNFRSF11B TNFRSF13B TNFRSF13C TNFRSF17 TNFRSF6B TNFSF10 TNFSF9 TNNC2 TNNI3 TNP1 TOE1 TOP2A TOR1AIP2 TOX3 TP53I11 TP63 TPSAB1 TPSB2 TPTE2 TRA TRAF1 TRARG1 TRAT1 TREH TRHDE TRIM21 TRIM25 TRIM38 TRIM46 TRIM48 TRIM5 TRIM52 TRIM55 TRIM59 TRIM6 TRIM7 TRMT11 TRMT9B TRO TRPM3 TRPM6 TRPV4 TSBP1 TSGA10 TSHB TSHZ2 TSKS TSNAXIP1 TSPAN9 TTF1 TTF2 TUBA4B TUBGCP5 TXNDC2 UBASH3A UBE2C UBXN11 UBXN8 UCP1 UGGT2 UGT2A1 UGT2B7 ULBP1 ULBP3 UPK3B USF3 USHBP1 USP18 USP28 USP39 USP45 VAMP5 VAV3 VCAN VIPR1 VSIG2 WASHC5 WDR97 WFIKKN2 WNK2 WNT11 WNT8A WNT9A XAGE2 XDH XKR6 XPNPEP2 XRCC2 YAE1 YEATS4 ZBED2 ZBTB1 ZBTB14 ZBTB48 ZDHHC19 ZFP37 ZIC3 ZIC4 ZKSCAN3 ZKSCAN8 ZMYND15 ZNF117 ZNF134 ZNF138 ZNF16 ZNF175 ZNF214 ZNF215 ZNF223 ZNF224 ZNF23 ZNF234 ZNF267 ZNF28 ZNF280B ZNF283 ZNF285 ZNF296 ZNF302 ZNF311 ZNF319 ZNF333 ZNF341 ZNF345 ZNF354B ZNF366 ZNF41 ZNF43 ZNF433 ZNF44 ZNF443 ZNF460 ZNF70 ZNF75A ZNF79 ZNF823 ZNF839 ZNF85 ZNF875 ZNF91 ZP4 ZSCAN23

Column: 1471-2164-5-50-S6.xls-suppl_table_6-Unnamed_1
Caption: in the phototransduction pathway/vitamin A cycle (category II, n = 57) (see additional File **6**)  Additional File 6Partial list of genes known to be involved in the vitamin A cycle and phototranduction pathway  Click here for file
Genes (56): ABCA4 ALDH1A1 ALDH1A2 ARR3 BCO1 CACNA1F CNGA1 CNGA3 CNGB1 CNGB3 CRABP1 CRABP2 GNAT1 GNAT2 GNGT1 GNGT2 GRK1 GUCA1A GUCA1B GUCA1C GUCY2D GUCY2F LRAT NCALD OPN1LW OPN1MW OPN1SW PDC PDE6A PDE6B PDE6C PDE6D PDE6G PDE6H RARA RARB RARG RBP1 RBP3 RBP4 RCVRN RDH10 RDH12 RDH5 RDH8 RGR RGS11 RGS16 RGS9 RHO RLBP1 RPE65 SAG SLC24A1 SLC25A18 SLC25A22

Column: 1471-2164-5-50-S13.xls-suppl_table_13-Unnamed_1
Caption: A comparison of the **13**  Additional File 13List of genes present in partial transcriptomes of heart, liver, and prostate but not in reference retinome  Click here for file
Genes (26): AASS ARRB1 C1GALT1C1 CCL21 CSNK1G3 DGAT2 EDNRA ELL2 HAPSTR1 MGMT MRPL50 MS4A6A MYC NTN4 PFN1 PGM5 PIGP RRAGA SEC24D SOCS2 STX18 TFF3 TOP2A TRIM38 UCHL3 ZNF839

Column: 1471-2164-5-50-S14.xls-Tabelle1-Supplemental_table_14_List_of_retinome_transcripts_mapping_to_retinal_disease_intervals
Caption: WFS2 and WGN1, a restricted number of candidates are now available (see additional File **14**)  Additional File 14List of retinome transcripts mapping to retinal disease intervals  Click here for file
Genes (23): ADAM9 ADGRV1 ARL6 ATOH7 BBS5 CA4 CACNA1F CAPN5 CISD2 CLEC3B COG6 CYP4V2 FAM161A FLVCR1 GUCY2D LCA5 NMNAT1 OFD1 PROM1 SPATA7 TEAD1 TREX1 VCAN

Column: 1471-2164-5-50-S14.xls-Tabelle1-Unnamed_2
Genes (1387): AAK1 AAMDC ABCB7 ABCC10 ABCC8 ABCF1 ABCG5 ABCG8 ABHD16A ABHD5 ABI3BP ABLIM2 ACADVL ACAP1 ACER3 ACOX3 ACP6 ACTR2 ACVR1 ACY1 ACYP2 ADAM15 ADAM18 ADAM9 ADAMTS1 ADAMTS16 ADAMTS5 ADAMTSL4 ADAR ADCK1 ADCY2 ADD2 ADGRA2 ADGRA3 ADGRF5 ADGRV1 ADM AFAP1 AFF2 AGA AGER AGPAT1 AGTRAP AHSA1 AIF1 AIM2 AIPL1 AKAP1 AKAP4 ALAS1 ALAS2 ALDH9A1 ALK ALKBH1 ALMS1 ALOX12B ALOX15B ALOXE3 ALPK3 AMN AMPD3 AMT ANAPC4 ANGEL1 ANGPTL7 ANKH ANKRD9 ANKS1A ANOS1 ANP32E ANTXR1 ANXA4 AP3B2 APBB1 APEH APEX1 APEX2 APH1A APIP APOA2 APOBEC2 APOM APP APPBP2 ARAF ARAP1 ARFIP2 ARHGEF11 ARHGEF17 ARHGEF2 ARHGEF9 ARIH2 ARL6IP1 ARNT ARR3 ASB3 ASH2L ATAT1 ATF6 ATF6B ATL2 ATP1A2 ATP1B2 ATP5MJ ATP5PF ATP6V1B1 ATP6V1E2 ATP6V1G2 ATP7A ATP8B2 ATRX AUP1 AURKB B4GALT3 BACH1 BAG4 BAG5 BAG6 BAK1 BAP1 BASP1 BAZ2B BCAN BCAS3 BCL11A BCL6B BCL9 BEND6 BICRAL BIRC6 BLOC1S4 BMAL1 BMP5 BNIPL BOLA1 BRD2 BRF2 BRPF3 BSN BST1 BTBD1 BTBD10 BTBD9 BYSL C1D C1QBP C2 C4A C6orf136 C6orf89 CA14 CA2 CA3 CA4 CA5B CACNA1D CACNA1F CACNA2D2 CADM3 CALB1 CALM2 CAPN5 CAPRIN1 CASK CASQ1 CAST CAT CCDC22 CCDC34 CCDC90B CCHCR1 CCK CCNB1IP1 CCND3 CCNH CCNL1 CCR1 CCR5 CCT3 CCT4 CCT5 CCT7 CCT8 CD160 CD2AP CD302 CD34 CD44 CD59 CDC25A CDC42BPB CDC42EP3 CDC42SE1 CDC5L CDCP1 CDK16 CDKN1A CDR2 CEBPZ CELF3 CELSR3 CEMIP CENPQ CEP68 CERS2 CETN3 CFB CGN CHD1 CHD1L CHD3 CHN2 CHORDC1 CHRNB1 CHRNB2 CHST7 CILK1 CINP CIPC CITED1 CKB CKS1B CLCN4 CLCN5 CLCN6 CLDN7 CLEC3B CLIC1 CLIC5 CLK2 CLNS1A CLPB CLPTM1L CLSTN1 CLTC CMTR1 CNGB3 CNPY3 CNTROB COA4 COG7 COIL COL11A2 COL21A1 COL7A1 COL8A1 COMMD1 COMMD9 COPA COPB1 COQ7 CORT COX7A2L COX7B COX7C CPEB1 CPEB2 CPNE3 CPNE5 CRABP2 CREB3L4 CREBZF CRHR2 CRIM1 CRIPT CRISP2 CRMP1 CRP CRYM CSNK2B CSPG5 CSTF3 CTDNEP1 CTNNB1 CTNNBIP1 CTNND2 CTR9 CTSC CTSK CTSS CTTN CUL7 CUTA CYB5R2 CYBRD1 CYP1B1 CYP21A2 CYP26B1 CYP2R1 CYP39A1 CYP46A1 CYP8B1 CYYR1 DAAM2 DAG1 DAP DAP3 DAXX DCAF8 DCBLD2 DCHS1 DCP1A DCTN1 DCTN6 DDAH2 DDR1 DDR2 DDX3X DECR1 DEDD DEF6 DENND2B DENND4B DENND5A DERL2 DGKE DGUOK DHCR7 DHX15 DHX16 DHX30 DHX33 DHX40 DHX57 DIO2 DKK3 DLG2 DLG3 DLG4 DLK2 DMD DMRTC1 DNPH1 DOCK3 DOK1 DPM3 DRD5 DST DUSP11 DUSP12 DUSP4 DUSP7 DVL2 DXO DYNC1H1 DYNC1I2 DYNC2LI1 DYNLL2 DYSF E2F5 EBP ECM1 EDIL3 EED EEF2K EFEMP1 EFHC1 EFNA1 EFNA4 EFNB1 EFNB3 EGFL6 EHD3 EHF EHMT2 EIF3F EIF3M EIF4A1 EIF4G2 EIF5 EIF5A ELK1 ELOVL5 ELP3 ELP4 ELP5 EML1 EML4 ENO1 ENPP4 ENPP5 ENSA EPAS1 EPCAM ERAP1 ERAP2 ERG28 ERLEC1 ERLIN2 ERMN ESRRB ETAA1 ETV3 EVC EVC2 EVL EXOC3L4 EXOC6B EXOSC10 EXTL3 F11R FADD FAM156A FAM168A FANCE FBXL4 FBXL5 FBXL7 FBXO11 FBXO2 FBXO3 FBXO6 FBXO9 FCGR1A FCGR2A FCGR2B FDPS FEZ2 FGD1 FGD2 FGF11 FGF13 FGFR1 FKBP5 FLAD1 FLOT1 FLRT2 FLVCR2 FMR1 FOLR1 FOLR2 FOS FOXO4 FOXP4 FRS3 FTSJ1 FXR2 FYCO1 FZD3 FZD4 G6PC2 GAB2 GABARAP GABPA GAD1 GALC GALNT14 GALNT3 GAS2 GATAD2B GBA1 GCLC GDE1 GDPD5 GEM GEMIN6 GFPT1 GGA2 GGCT GJA8 GJB1 GK GLO1 GLRA2 GLRX GLT8D1 GMPPB GNAI2 GNAT1 GNL1 GNMT GOLPH3L GORASP2 GPANK1 GPATCH2L GPD2 GPKOW GPM6A GPM6B GPR143 GPR75 GPRC5B GPS2 GPSM3 GPX1 GRB14 GRIK1 GRIPAP1 GRM2 GRM5 GRPEL1 GSPT2 GSR GSTA4 GSTZ1 GTF2A1 GTF2E2 GTF2H4 GTPBP2 GUCA1A GUCA1B GUCY2D H2AC18 H2BC21 H4C14 H6PD HAPLN1 HAT1 HAX1 HCN3 HDAC6 HDAC8 HDGF HDGFL3 HEMK1 HEPH HHIPL1 HIGD1A HIKESHI HIPK3 HK2 HLA-B HLA-C HLA-DMA HLA-DMB HLA-DOA HLA-DPA1 HLA-DPB1 HLA-DQA1 HLA-DQB1 HLA-DRA HLA-DRB3 HLA-DRB4 HLA-DRB5 HLA-E HMGA1 HMGCLL1 HNRNPH3 HPX HS3ST1 HS3ST2 HSD11B1 HSD17B10 HSD17B8 HSP90AA1 HSP90AB1 HSPA1A HSPA1L HSPA6 HTRA2 HUWE1 HYAL2 HYAL3 ICE1 IDS IER3 IFI16 IFRD2 IGBP1 IGSF8 IGSF9 IL16 IL17F IL18BP ILF2 ILK IMPDH2 INMT INO80B INPPL1 INTS2 IP6K1 IP6K2 IP6K3 IPO7 IQGAP3 IRAG1 IRF2BPL IRF6 ITIH4 ITM2A ITPR3 JAM2 JDP2 JMJD1C JTB KCNAB3 KCNE3 KCNJ10 KCNJ11 KCTD11 KCTD20 KDM5C KDM6A KHDC4 KIAA0232 KIF13B KIF1B KIF6 KIF9 KIRREL1 KLC1 KLC4 KLF8 KLHDC3 KLHL41 KRTAP11-1 KRTCAP2 LAMB2 LAMTOR2 LAP3 LBH LDB2 LDOC1 LEMD2 LENEP LEPROTL1 LGALSL LGI2 LGR4 LGSN LIMD1 LIN7C LMNA LMO2 LOXL3 LRFN2 LRP2 LRPPRC LRRC1 LRRC2 LSM1 LSM2 LTAP1 LTBP1 LTF LTN1 LY6G6C LY75 LY9 LYVE1 LZIC LZTFL1 MAD2L1BP MAD2L2 MAGEB1 MAGEC1 MAGED1 MAGED2 MAGEH1 MANF MAOA MAOB MAP3K7CL MAP4 MAP4K3 MAP6 MAPK13 MAPK14 MARCHF6 MARCHF7 MARK3 MASP2 MCEE MCF2 MCFD2 MCL1 MCM3 MDC1 MDFI MDGA1 MDH1 ME3 MEA1 MED12 MED13 MED31 MEF2C MEF2D MEIS1 MESD METTL25B METTL5 METTL9 MFN2 MGST3 MIA2 MICA MICAL2 MID1 MIS12 MKRN1 MLLT11 MMP16 MMUT MOB1A MOCS1 MOGS MPDU1 MPHOSPH10 MPO MPPED2 MPZ MRC2 MRPL14 MRPL17 MRPL2 MRPL24 MRPL36 MRPL39 MRPL48 MRPL53 MRPL9 MRPS10 MRPS18A MRPS18B MRPS21 MRPS23 MSH2 MSH5 MSH6 MSI2 MSL3 MSN MTA3 MTCH1 MTHFD2 MTHFR MTIF2 MTMR4 MTMR8 MTOR MTRR MTURN MTX1 MYL3 MYO10 MYO7A NAALAD2 NADSYN1 NAGK NALF2 NAP1L2 NAXE NCAM2 NCKIPSD NCSTN NDP NDUFAB1 NDUFAF7 NDUFB11 NDUFC2 NDUFS2 NDUFS6 NECAB1 NEK4 NELFE NES NEU1 NFKBIE NFKBIL1 NFU1 NFYA NGB NICN1 NISCH NIT1 NIT2 NKTR NLGN2 NLGN3 NLRP1 NMB NMNAT1 NOD1 NONO NOSTRIN NOX4 NPRL2 NR0B1 NR1I3 NR2F1 NR4A2 NRG1 NRIP3 NRM NRXN1 NRXN3 NSD3 NSG1 NTRK1 NUCB2 NUDT12 NUDT3 NUMA1 NUP88 OARD1 OFD1 OGT OPHN1 OSGEP OSGIN2 OTUD6B OTUD7B OTX1 P2RY6 P4HTM PACSIN1 PAK1 PAM PAMR1 PAQR8 PARVA PAX6 PBRM1 PBX1 PBX2 PBXIP1 PCBP1 PCBP4 PCF11 PCGF1 PCSK1 PCSK1N PCYOX1 PDE2A PDE8A PDHX PDP1 PDPN PDZK1 PEA15 PELI1 PER1 PEX13 PEX14 PEX19 PEX6 PFAS PFDN2 PFDN6 PFKFB4 PGD PGK1 PHF1 PHF3 PHKA1 PHKA2 PI16 PI4KB PICALM PIGF PIGM PIK3C2A PIK3C3 PIK3CD PIM1 PIM2 PIN4 PIP4P1 PIR PJA1 PKHD1 PKP4 PLA2G7 PLA2R1 PLEK PLEKHA2 PLEKHA8 PLEKHB1 PLEKHO1 PLK1 PLOD1 PLP2 PLPBP PLPP5 PLSCR3 PLXNB1 PMF1 PMVK PNPT1 POFUT3 POGZ POLD3 POLE4 POLH POLR1C POLR2A POLR3E POLR3G POMT2 PPARD PPARGC1A PPEF1 PPFIA1 PPFIBP2 PPIG PPIL1 PPM1B PPM1D PPM1E PPME1 PPP1R10 PPP1R13B PPP1R18 PPP1R3F PPP2CB PPP2R2C PPP2R5C PPP2R5D PPP3R1 PPT2 PQBP1 PRADC1 PRAF2 PRCC PRCP PRICKLE4 PRIM2 PRKAB2 PRKAR2A PRKCB PRKCD PRKCE PRKD3 PROM1 PRPF3 PRR3 PRRC2A PRRT1 PRSS23 PRSS50 PRUNE1 PSMA1 PSMB4 PSMB8 PSMB9 PSMD14 PSMD4 PSME4 PTH1R PTK7 PTP4A1 PTPN23 PTRH2 PYGO2 QDPR QPCT RAB11FIP5 RAB13 RAB1A RAB23 RAB28 RAB6A RAB9A RABEP1 RAD54B RAD54L2 RAG1 RAI2 RAMACL RANGRF RASA1 RASSF1 RBBP7 RBM10 RBM15B RBM3 RBM5 RBM6 RBMS1 RBP7 RBPJ RBPMS RCAN2 RCN1 RCOR1 RELT REPS2 RERE RFT1 RFX5 RGL2 RGN RGS4 RGS5 RHAG RHOA RHOBTB3 RHOQ RIC3 RING1 RIOK2 RIPK2 RIT1 RLIM RMDN1 RNASE1 RNASE3 RNASE4 RNF115 RNF121 RNF123 RNF141 RNF34 RNF5 RNF8 RP2 RPL10A RPL27A RPL29 RPRD2 RPS10 RPS13 RPS17 RPS18 RPS27 RPS27A RPS3 RPS4X RPS6KB1 RRAGB RRAS2 RRP36 RRP8 RRP9 RS1 RSF1 RSPH9 RTKN RTN4 RUFY2 RUNX1T1 RUNX2 RUSC1 RWDD2B RXRB RXRG S100A1 S100A10 S100A11 S100A4 S100A6 S100A8 S100A9 S100P SACM1L SANBR SAT2 SAYSD1 SBF2 SCAMP3 SCAP SCML1 SCN1A SCN2A SCN3A SCNM1 SCPEP1 SCUBE2 SCUBE3 SDHC SEC11A SEC22C SEL1L SELENBP1 SEMA3F SEMA4F SEMA5A SEMA6C SENP3 SEPSECS SEPTIN4 SERPINH1 SERTAD2 SETD2 SETDB1 SF3B4 SFMBT1 SFXN5 SH2D2A SH3BGRL SH3GL3 SHANK2 SHBG SHC1 SHISA5 SHROOM2 SIRT1 SIX3 SKIC2 SKIC3 SLAMF1 SLAMF6 SLAMF8 SLC13A5 SLC16A2 SLC1A2 SLC1A4 SLC25A12 SLC25A16 SLC25A20 SLC25A27 SLC25A29 SLC26A6 SLC26A7 SLC26A8 SLC27A3 SLC29A1 SLC2A5 SLC2A9 SLC35A2 SLC35B2 SLC38A3 SLC38A5 SLC39A1 SLC39A7 SLC3A1 SLC44A4 SLC45A1 SLC4A10 SLC4A5 SLC6A20 SLCO2B1 SLIRP SLIT2 SLITRK2 SMARCC1 SMC1A SMG1 SMG5 SMPD1 SMYD5 SNAPIN SNRK SNRNP27 SNRPC SNRPG SNW1 SNX12 SNX27 SOCS5 SOD3 SOS1 SOX15 SPC25 SPCS1 SPIN2A SPON1 SPR SPRED2 SPRR1B SPTBN1 SPTLC2 SRD5A1 SRF SRM SRPK1 SRSF1 SRSF3 SRSF7 SS18L2 SSB SSR2 ST3GAL6 ST8SIA4 STAB1 STAMBP STAR STARD10 STARD8 STIM2 STK33 STK38 STK39 STON1 STON2 STRN SUPT3H SUPT4H1 SUV39H1 SV2A SWAP70 SYAP1 SYN1 SYNGAP1 SYP SYT11 SYT4 SYTL2 TACC1 TAF1 TAF10 TAF11 TAF9B TAGLN2 TANK TAP1 TAP2 TAPBP TARDBP TBC1D22B TBC1D25 TBCC TBL1X TBX2 TBX4 TCF19 TCTA TDRD9 TDRKH TEAD1 TEAD3 TECPR2 TEKT1 TENM4 TENT4A TEP1 TEX261 TEX264 TFAP2B TFE3 TFEB TFG TGFA TGFB3 THAP12 THEM4 THRSP THUMPD2 TIA1 TIAM1 TIMM10B TIMM17B TIMP1 TJAP1 TKT TLK1 TLK2 TLNRD1 TLX2 TM2D2 TM6SF1 TMA7 TMEM115 TMEM14A TMEM9B TMIE TMOD4 TMSB4X TNFAIP2 TNFRSF1B TNFRSF21 TNFSF12 TNFSF13 TNK1 TNNC1 TNXB TOMM70 TP53 TPM3 TPP1 TPRKB TRAF3 TRAK1 TRAM2 TRAPPC1 TRAPPC2 TREM2 TRERF1 TREX1 TRIM3 TRIM37 TRIM44 TRIO TSHR TSKU TSPOAP1 TSR2 TTC7A TTLL5 TUB TUBB TUBD1 TUFT1 TULP1 TUSC2 TWF2 TXLNG TYR UAP1 UBA1 UBA7 UBAP2L UBE2Q1 UBE4B UBFD1 UBIAD1 UBQLN2 UBQLN4 UCN2 UCP3 UFC1 UGP2 UHMK1 UNC5D UQCC2 UQCRC1 UQCRC2 USP11 USP16 USP19 USP21 USP32 USP34 USP35 USP4 USP47 USP49 USP9X UVRAG UXT VAMP2 VANGL2 VARS2 VASH1 VAX2 VEGFA VEGFC VEZF1 VIPAS39 VIT VMP1 VPS45 VPS52 VPS54 VPS72 VRK2 VSIG4 WARS1 WBP1 WDR1 WDR13 WDR17 WDR20 WDR46 WDR6 WDR82 WEE1 WFS1 WHR1 WWP1 XAF1 XIRP2 XPO1 XPO5 XRCC3 XRCC4 XRRA1 YAP1 YBX2 YPEL5 YY1 ZBTB12 ZBTB22 ZBTB4 ZBTB7B ZC4H2 ZDHHC15 ZDHHC22 ZDHHC3 ZFAND3 ZFP36L2 ZFP42 ZFYVE21 ZKSCAN7 ZMYM3 ZMYND10 ZNF143 ZNF197 ZNF318 ZNF35 ZNF451 ZNF589 ZNF622 ZNF638 ZNF76

Column: 1471-2164-5-50-S8.xls-suppl_table_8-Unnamed_1
Caption: with syndromic and non-syndromic retinal disease (category IV, n = 102) (see additional File **8**)  Additional File 8List of known genes involved in retinal diseases  Click here for file
Genes (94): ABCA4 ABCC6 AIPL1 ALMS1 ATXN7 BBS1 BBS2 BBS4 BBS7 BEST1 C1QTNF5 CACNA1F CDH23 CDH3 CERKL CHM CLN3 CLRN1 CNGA1 CNGA3 CNGB1 CNGB3 COL11A1 COL2A1 CRB1 CRX DMD EFEMP1 ELOVL4 FSCN2 FZD4 GNAT1 GNAT2 GRK1 GUCA1A GUCY2D HMCN1 IMPDH1 JAG1 LRAT MERTK MKKS MT-ATP6 MYO7A NDP NR2E3 NRL NYX OAT OPA1 OPA3 OPN1LW OPN1MW OPN1SW PAX2 PCDH15 PDE6A PDE6B PEX1 PEX2 PEX7 PGK1 PHYH PROM1 PRPF3 PRPF31 PRPF8 RB1 RBP4 RDH5 RGR RGS9 RGS9BP RHO RIMS1 RLBP1 ROM1 RP1 RP2 RP9 RPE65 RPGR RPGRIP1 RS1 SAG TIMM8A TIMP3 TTPA TULP1 UNC119 USH1C USH1G USH2A WFS1
